Paper: PMC6491736
Source: Rummagene, which extracts columns of genes from supplementary tables. Genes are given as human symbols even where the study used another organism, and not in the table's order.

Column: fimmu-10-00902.nxml--Genes
Caption: algorithm available from Interferome (http://interferome.its.monash.edu.au), an online database of IRGs (18). As shown in **Table 1**  IFN response gene selectionINITIAL GENE SELECTIONIFI44LIFI6IFITM1IL1RNMX1RSAD2ADDITIONAL SELECTIONHERC5IFITM2LY6ESERPING1
Genes (10): HERC5 IFI44L IFI6 IFITM1 IFITM2 IL1RN LY6E MX1 RSAD2 SERPING1
